Gene lists read by software from the paper's tables and supplementary files (Rummagene). Names were converted to human gene symbols, whatever the organism studied; row order is not kept.

Genes (23): SP7, BGLAP, COL1A1, CCL2, PDGFB, IL6, MT-CO2, IL1B, OCA2, CXCL8, VEGFA, SPARC, TGFB1, ANGPT1, RUNX2, KDR, ALPL, IGF1, SPP1, TNF, MMP1, BMP2, FGF1
Column: 10266_2022_Article_691.nxml--Gene_abbrev
Caption: to identify genes regulated after 48 h of treatment with 300 µg/ml BEV and **1**  Comparison of regulated genes after BEV and SUN treatmentP valueALPLBGLAPCOL1A1MMP1SPP1SPARCRUNX2SP7BMP2FGF1IGF1PDGFBTGFBANGPT1VEGFAVEGFR2CCL2COX2IL1BIL6IL8TNFA

Paper: PMC9463285
